Source: Rummagene, which extracts columns of genes from supplementary tables. Genes are given as human symbols even where the study used another organism, and not in the table's order.

Genes (14): IFIH1, PAX4, IL12B, CTLA4, SUMO4, EFHB, PTPN22, CEACAM21, CAPSL, IRS1, IL4R, CXCL12, VDR, OAS1
Column: v1.xml-Table_1-Gene

Paper: PMC2805447
